Paper: PMC4160199
Gene lists read by software from the paper's tables and supplementary files (Rummagene). Names were converted to human gene symbols, whatever the organism studied; row order is not kept.

Column: pone.0106952.s003.docx-0-Genes
Caption: against the house-keeping gene product, Glyceraldehyde 3-phosphate dehydrogenase (GAPDH). Primer sequences are provided in **Table S1**  Primer sequences for RT-qPCR. (DOCX)  Click here for additional data file
Genes (14): POU5F1, KDR, SOX1, OTX1, NANOG, HOXA9, ZFPM2, PAX6, FOXA2, SOX2, MAP2, GDF3, KLF4, AFP
